Paper: PMC12106310
Gene lists read by software from the paper's tables and supplementary files (Rummagene). Names were converted to human gene symbols, whatever the organism studied; row order is not kept.

Column: fphar-16-1575270.nxml-TABLE_1-Geen_symbol; Table1.xlsx-Sheet1-Geen_symbol
Genes (10): HSP90AA1 SRC PPARG HIF1A ESR1 BCL2 ERBB2 AKT1 EGFR MMP9
